Paper: PMC13577484
Source: Rummagene, which extracts columns of genes from supplementary tables. Genes are given as human symbols even where the study used another organism, and not in the table's order.

Column: pone.0355962.s007.docx-0-Protein_Name
Genes (66): AKR1C3, ATAD2, AUH, AXIN1, BIN1, BORCS5, C6orf132, CAMSAP3, CBR1, CDC42EP4, CHCHD4, COBLL1, COPS3, COPS8, CTDSPL2, DDX51, DIAPH2, ENPP5, EP400, ESPN, FOLR1, GFER, GPRIN1, H1-5, HPCAL4, HS2ST1, IRAK1, KHDC4, KIAA1671, LCOR, LENG1, LENG8, MAGED1, MAP1S, MAP4K4, MAPT, MISP3, MRPL14, MTNAP1, MYO9B, NCAPD2, NDUFA7, NES, NFAT5, NFRKB, PHF8, PIR, POLE4, PPP1R13L, PRDX3, RSF1, SCO1, SLC9A6, SMARCA4, SMARCAD1, SNX18, SPATS2L, SPTY2D1, SUN1, TCF20, TCF7L2, TNIP1, TNRC6A, USP36, WIPF2, ZNF185

Column: pone.0355962.s008.docx-0-Protein_Name; pone.0355962.s009.docx-0-Protein_Name; pone.0355962.s010.docx-0-Rank_1; pone.0355962.s010.docx-0-Protein_Name
Genes (45): AKR1C3, ATAD2, AUH, AXIN1, BIN1, CAMSAP3, CBR1, COBLL1, COPS3, COPS8, CTDSPL2, DDX51, DIAPH2, ENPP5, ESPN, FOLR1, GFER, H1-5, HPCAL4, HS2ST1, IRAK1, KHDC4, LENG8, MAGED1, MAP1S, MAP4K4, MRPL14, MYO9B, NFAT5, NFRKB, PHF8, PIR, PPP1R13L, PRDX3, RSF1, SCO1, SLC9A6, SMARCA4, SMARCAD1, SNX18, SPATS2L, SUN1, TCF20, USP36, ZNF185
